Paper: PMC10976394
Gene lists read by software from the paper's tables and supplementary files (Rummagene). Names were converted to human gene symbols, whatever the organism studied; row order is not kept.

Column: ao3c09287.nxml-Table_1-CYP_isoform
Genes (7): CYP1A2 CYP2B6 CYP2C19 CYP2C8 CYP2C9 CYP2D6 CYP3A4
